Paper: PMC8329185
Gene lists read by software from the paper's tables and supplementary files (Rummagene). Names were converted to human gene symbols, whatever the organism studied; row order is not kept.

Column: 41598_2021_94948_MOESM3_ESM.xlsx-Table_S2a-Unnamed_2
Caption: TrnSR because TrnSR-WT generally exhibited much higher unnormalized GFP/mCherry ratios than Imp13-WT (Supplementary Table **S2**)  Supplementary Information 3
Genes (46): ACOT9 AIP C9orf78 CBX1 CCNB1 CDK2 CPSF6 CSTF1 CWF19L1 DBNL DDX21 DDX5 DKC1 DNAJB1 DNAJB4 DYNC1LI1 ILKAP LDB1 LSM14A MPG NAT10 NELFE PAF1 PHF6 PLK1 PLOD3 PPIL1 PPP1CA PQBP1 RAB8A RBM12 RPS6KA3 RTF2 SACK1D SAP18 SGF29 SRSF1 SRSF6 SRSF7 SUB1 TATDN1 TRAP1 TTK U2AF1 WDR12 ZNF281

Column: 41598_2021_94948_MOESM3_ESM.xlsx-Table_S2b-Unnamed_2
Caption: TrnSR because TrnSR-WT generally exhibited much higher unnormalized GFP/mCherry ratios than Imp13-WT (Supplementary Table **S2**)  Supplementary Information 3
Genes (47): APEH ARPC5 BOLA2 BROX CBS CHRAC1 COMT DDX27 EEF2 EEFSEC EIF1AX ENOPH1 G6PD GNPDA1 GRWD1 GTF2A2 KRT17 KRT8 LIN7C LRRC59 MAGOH MARCKSL1 NAT10 NFYA NFYB NOC2L NQO2 PHF10 POLE3 PPIE PRC1 RBM8A RPL11 RPL37 S100A13 SMARCE1 SRSF2 SRSF3 SUMO2 TIGAR TIMM8A TMEM43 TXNDC17 UBE2I UTP18 WDR18 ZYX

Column: 41598_2021_94948_MOESM3_ESM.xlsx-Table_S2e-Unnamed_2
Caption: TrnSR because TrnSR-WT generally exhibited much higher unnormalized GFP/mCherry ratios than Imp13-WT (Supplementary Table **S2**)  Supplementary Information 3
Genes (92): ACOT9 AIP APEH ARPC5 BOLA2 BROX C9orf78 CBS CBX1 CCNB1 CDK2 CHRAC1 COMT CPSF6 CSTF1 CWF19L1 DBNL DDX21 DDX27 DDX5 DKC1 DNAJB1 DNAJB4 DYNC1LI1 EEF2 EEFSEC EIF1AX ENOPH1 G6PD GNPDA1 GRWD1 GTF2A2 ILKAP KRT17 KRT8 LDB1 LIN7C LRRC59 LSM14A MAGOH MARCKSL1 MPG NAT10 NELFE NFYA NFYB NOC2L NQO2 PAF1 PHF10 PHF6 PLK1 PLOD3 POLE3 PPIE PPIL1 PPP1CA PQBP1 PRC1 RAB8A RBM12 RBM8A RPL11 RPL37 RPS6KA3 RTF2 S100A13 SACK1D SAP18 SGF29 SMARCE1 SRSF1 SRSF2 SRSF3 SRSF6 SRSF7 SUB1 SUMO2 TATDN1 TIGAR TIMM8A TMEM43 TRAP1 TTK TXNDC17 U2AF1 UBE2I UTP18 WDR12 WDR18 ZNF281 ZYX

Column: 41598_2021_94948_MOESM4_ESM.xlsx-Table_S3a-Unnamed_1
Caption: similarity was evaluated by the TM-score using determined or homology modeled structures (Supplementary Table **S3**)  Supplementary Information 4
Genes (36): ACOT9 AIP C9orf78 CCNB1 CDK2 CPSF6 CSTF1 CWF19L1 DBNL DDX5 DNAJB1 DNAJB4 DYNC1LI1 LDB1 MPG NELFE PAF1 PHF6 PLOD3 PPIL1 PPP1CA PQBP1 RAB8A RBM12 RPS6KA3 RTF2 SACK1D SAP18 SGF29 SRSF1 SRSF6 SRSF7 TRAP1 TTK U2AF1 WDR12

Column: 41598_2021_94948_MOESM4_ESM.xlsx-Table_S3a-Unnamed_8
Caption: similarity was evaluated by the TM-score using determined or homology modeled structures (Supplementary Table **S3**)  Supplementary Information 4
Genes (27): APEH ARPC5 BOLA2 CBS CHRAC1 DDX27 EEF2 EEFSEC EIF1AX G6PD GRWD1 GTF2A2 KRT17 KRT8 LIN7C MAGOH NAT10 NFYA PHF10 POLE3 PRC1 RPL11 SMARCE1 TIGAR UBE2I WDR18 ZYX
